Paper: PMC9656080
Source: Rummagene, which extracts columns of genes from supplementary tables. Genes are given as human symbols even where the study used another organism, and not in the table's order.

Column: 12920_2022_1395_MOESM4_ESM.docx-0-Unnamed_0; 12920_2022_1395_MOESM5_ESM.docx-0-LSM1
Caption: 8 A (The details of Spearman analysis and p-value are shown in Additional file **4**)  Additional file 4. Supplementary Table S1. The correlation coefficients of the LSMS family genes in SKCM were explored using Spearman’s test
Genes (13): LSM14A, LSM6, LSM7, LSM5, LSM11, LSM12, LSM1, LSM4, LSM3, LSM8, LSM10, LSM14B, LSM2
